Paper: PMC11707431
Gene lists read by software from the paper's tables and supplementary files (Rummagene). Names were converted to human gene symbols, whatever the organism studied; row order is not kept.

Column: CTM2-15-e70133-s002.docx-1-ID; CTM2-15-e70133-s002.docx-3-
Genes (27): APOD, CADM1, CD300LF, CD63, CHGA, CHMP3, CSF1R, CST4, EGF, EMCN, EML4, ETNK2, FBP2, FTL, GP1BA, GPLD1, KNG1, LRG1, MMRN2, RAC1, SDC4, SERPINA1, SERPINA3, SERPINA6, SUSD2, TMEM198, TRABD2B

Column: CTM2-15-e70133-s002.docx-4-Gene_ID
Genes (15): APOD, CADM1, CD300LF, CST4, EGF, GP1BA, KNG1, LRG1, MMRN2, RAC1, SDC4, SERPINA1, SERPINA3, SERPINA6, SUSD2
